Source: Rummagene, which extracts columns of genes from supplementary tables. Genes are given as human symbols even where the study used another organism, and not in the table's order.

Genes (10): MYL2, ACTN2, TNNT2, MYL3, ACTC1, MYBPC3, ALPK3, JPH2, MYH7, TPM1
Column: 13577_2024_Article_1073.nxml-Table_1-Gene

Paper: PMC11194200
